Paper: PMC11616159 (part 5 of 8)
Source: Rummagene, which extracts columns of genes from supplementary tables. Genes are given as human symbols even where the study used another organism, and not in the table's order.

Column: 13073_2024_1392_MOESM1_ESM.xlsx-Table_S1-Unnamed_25
Genes (2305): AAAS, AARS1, AASS, ABAT, ABCB11, ABCB6, ABCB7, ABCC6, ABCC9, ABCD1, ABCD4, ABHD16A, ABHD5, ABL1, ACAD9, ACADM, ACADS, ACADVL, ACAN, ACAT1, ACBD5, ACBD6, ACER3, ACO2, ACOX1, ACP5, ACSL4, ACTA1, ACTA2, ACTB, ACTG1, ACTL6B, ACVR1, ACVR2B, ACY1, ADA, ADAM22, ADAMTS18, ADAMTS9, ADAMTSL2, ADAR, ADARB1, ADCY5, ADGRG1, ADGRG6, ADK, ADNP, ADPRS, ADSL, AFF2, AFF3, AFF4, AFG2A, AFG2B, AFG3L2, AGA, AGK, AGL, AGO1, AGPS, AGTPBP1, AGXT, AHDC1, AHI1, AIFM1, AIMP1, AIPL1, AIRE, AK2, AKR1D1, AKT1, AKT2, AKT3, ALAD, ALDH18A1, ALDH1A2, ALDH1A3, ALDH3A2, ALDH4A1, ALDH5A1, ALDH7A1, ALDOA, ALG1, ALG11, ALG12, ALG13, ALG2, ALG3, ALG6, ALG8, ALG9, ALKBH8, ALMS1, ALPL, ALS2, ALX1, ALX3, ALX4, AMER1, AMOTL1, AMPD2, AMT, ANAPC1, ANK2, ANKH, ANKRD11, ANKRD17, ANKRD26, ANO1, ANO5, ANTXR1, AP1B1, AP1G1, AP1S2, AP2M1, AP2S1, AP3B2, AP4B1, AP4E1, AP4M1, AP4S1, APC2, APTX, AR, ARCN1, ARF1, ARF3, ARFGEF1, ARFGEF2, ARG1, ARHGAP31, ARHGAP35, ARHGEF6, ARHGEF9, ARID1A, ARID1B, ARID2, ARL14EP, ARL3, ARL6, ARMC9, ARNT2, ARPC4, ARSA, ARSB, ARSL, ARX, ASAH1, ASCC1, ASCC3, ASCL1, ASH1L, ASL, ASNS, ASPA, ASPH, ASPM, ASS1, ASXL1, ASXL2, ASXL3, ATAD3A, ATG4D, ATG7, ATIC, ATL1, ATM, ATN1, ATOH7, ATP13A2, ATP1A1, ATP1A2, ATP1A3, ATP2B1, ATP5F1A, ATP5F1D, ATP6AP2, ATP6V0A1, ATP6V0C, ATP6V1A, ATP6V1B1, ATP6V1B2, ATP6V1E1, ATP7A, ATP8A2, ATP8B1, ATP9A, ATR, ATRX, AUH, AUTS2, AXIN1, B3GALNT2, B3GALT6, B3GAT3, B4GALT1, B4GALT7, B9D1, BANF1, BAP1, BAZ2B, BBS1, BBS10, BBS12, BBS2, BBS4, BBS5, BBS7, BBS9, BCAP31, BCAS3, BCKDHA, BCKDHB, BCL11A, BCL11B, BCOR, BCORL1, BCS1L, BFSP2, BGN, BHLHA9, BICD2, BICRA, BIN1, BLM, BLOC1S6, BLTP1, BMP2, BMP4, BMPER, BMPR1B, BNC2, BOLA3, BPNT2, BPTF, BRAF, BRAT1, BRCA1, BRCA2, BRD4, BRF1, BRIP1, BRPF1, BRSK2, BRWD3, BSND, BTD, BUB1, BUB1B, C12orf57, C1QBP, C2CD3, CA2, CA5A, CA8, CACNA1A, CACNA1B, CACNA1C, CACNA1D, CACNA1E, CACNA1G, CACNA1H, CACNB4, CAD, CAMK2A, CAMK2B, CAMK2G, CAMSAP1, CAMTA1, CANT1, CAPN10, CAPRIN1, CARS1, CARS2, CASK, CASP2, CAV1, CBL, CBS, CC2D1A, CC2D2A, CCBE1, CCDC22, CCDC32, CCDC40, CCDC47, CCDC78, CCDC8, CCDC88A, CCDC88C, CCNA2, CCND2, CCNK, CCNO, CD151, CD96, CDC40, CDC42, CDC42BPB, CDC45, CDC6, CDH1, CDH11, CDH15, CDH2, CDH23, CDH3, CDK10, CDK13, CDK16, CDK19, CDK5RAP2, CDK8, CDKL5, CDKN1C, CDON, CDT1, CELF2, CENPF, CEP104, CEP135, CEP152, CEP290, CEP41, CEP57, CEP63, CEP83, CEP85L, CERT1, CFAP298, CFAP300, CFAP410, CFAP418, CFC1, CFL2, CHAMP1, CHD1, CHD2, CHD3, CHD4, CHD5, CHD7, CHD8, CHKA, CHM, CHMP1A, CHRDL1, CHRM1, CHRNA1, CHRNA2, CHRNA3, CHRNA4, CHRNB1, CHRNB2, CHRNG, CHST14, CHST3, CHSY1, CHUK, CIB2, CIC, CISD2, CIT, CKAP2L, CLCN3, CLCN4, CLCN6, CLCN7, CLCNKA, CLCNKB, CLDN19, CLDN5, CLIC2, CLMP, CLN3, CLN5, CLN6, CLN8, CLP1, CLPB, CLPP, CLTC, CNKSR1, CNKSR2, CNNM2, CNOT1, CNOT3, CNPY3, CNTNAP1, CNTNAP2, COA5, COA8, COASY, COG1, COG4, COG5, COG7, COG8, COL10A1, COL11A1, COL11A2, COL13A1, COL18A1, COL1A1, COL25A1, COL27A1, COL2A1, COL4A1, COL4A2, COL4A3, COL4A4, COL6A1, COL6A2, COL6A3, COL9A1, COL9A2, COL9A3, COLEC10, COLEC11, COMP, COPB1, COPB2, COQ2, COQ4, COQ5, COQ8A, COQ9, COX10, COX14, COX15, COX16, COX6B1, COX7B, CPAMD8, CPAP, CPLANE1, CPS1, CPSF3, CRADD, CRB1, CRB2, CRBN, CREBBP, CRELD1, CRIM1, CRIPT, CRKL, CRPPA, CRX, CRYAA, CRYAB, CRYBA1, CRYBA4, CRYBB1, CRYBB2, CRYBB3, CRYGC, CRYGD, CSDE1, CSF1R, CSNK1G1, CSNK2A1, CSNK2B, CSPP1, CSTA, CSTB, CTBP1, CTC1, CTCF, CTDP1, CTNNA2, CTNNB1, CTNND1, CTNND2, CTNS, CTSA, CTSD, CTSK, CTU2, CUL3, CUL4B, CUL7, CUX1, CUX2, CWC27, CYB5R3, CYC1, CYFIP2, CYP1B1, CYP24A1, CYP27A1, CYP2U1, D2HGDH, DACT1, DAG1, DARS1, DARS2, DAW1, DBT, DCAF17, DCC, DCDC2, DCHS1, DCX, DDB1, DDB2, DDC, DDHD1, DDHD2, DDOST, DDR2, DDX11, DDX23, DDX3X, DDX54, DDX59, DDX6, DEAF1, DEGS1, DENND5A, DEPDC5, DGAT1, DHCR24, DHCR7, DHDDS, DHFR, DHODH, DHPS, DHRS3, DHTKD1, DHX16, DHX30, DHX34, DHX37, DIP2B, DIS3L2, DISP1, DKC1, DLAT, DLD, DLG3, DLG4, DLG5, DLL1, DLL3, DLL4, DLX5, DMD, DMP1, DMPK, DNA2, DNAAF11, DNAAF19, DNAAF3, DNAAF4, DNAAF5, DNAAF6, DNAH14, DNAH5, DNAH9, DNAJB13, DNAJB4, DNAJC12, DNM1, DNM1L, DNMT3A, DNMT3B, DOCK6, DOCK7, DOCK8, DOHH, DOLK, DPAGT1, DPF2, DPH5, DPM1, DPM3, DPYSL5, DRC1, DRC2, DRC4, DSE, DSG1, DSP, DSPP, DSTYK, DVL1, DVL3, DYM, DYNC1H1, DYNC1I2, DYNC2H1, DYNC2I1, DYNC2I2, DYNC2LI1, DYRK1A, EBF3, EBP, ECEL1, ECHS1, ECM1, EDA, EDAR, EDEM3, EDN1, EDNRA, EDNRB, EED, EEF1A2, EEF1B2, EEF2, EFEMP2, EFNB1, EFTUD2, EGR2, EHMT1, EIF2AK1, EIF2AK2, EIF2AK3, EIF2B4, EIF2B5, EIF2S3, EIF3F, EIF4A3, EIF5A, ELAC2, ELFN1, ELMO2, ELN, ELOVL4, ELP2, EMC1, EMC10, EMG1, EMX2, ENPP1, ENTPD1, EOGT, EOMES, EP300, EPB41L1, EPCAM, EPG5, EPHB4, EPRS1, ERBB3, ERCC1, ERCC2, ERCC3, ERCC4, ERCC5, ERCC6, ERCC6L2, ERCC8, ERF, ERLIN2, ERMARD, ESCO2, ETFA, ETFB, ETFDH, ETHE1, EVC, EVC2, EXOSC2, EXOSC3, EXOSC9, EXPH5, EXT1, EXT2, EXTL3, EYA1, EZH2, FAH, FAM111A, FAM149B1, FAM161A, FAM20A, FAM20C, FANCA, FANCB, FANCC, FANCD2, FANCE, FANCF, FANCG, FANCI, FANCL, FANCM, FAR1, FARS2, FASN, FAT4, FBLN1, FBN1, FBN2, FBP1, FBXL4, FBXO11, FBXO28, FBXW11, FBXW4, FBXW7, FCSK, FDFT1, FEM1C, FEZF1, FGD1, FGF10, FGF12, FGF13, FGF14, FGF3, FGF9, FGFR1, FGFR2, FGFR3, FH, FHL1, FIG4, FKBP10, FKBP14, FKRP, FKTN, FLAD1, FLG, FLNA, FLNB, FLT4, FLVCR1, FLVCR2, FMN2, FMR1, FN1, FOLR1, FOXC1, FOXC2, FOXE1, FOXE3, FOXF1, FOXG1, FOXI3, FOXJ1, FOXL2, FOXN1, FOXP1, FOXP2, FOXP3, FOXP4, FOXRED1, FRA10AC1, FRAS1, FREM1, FREM2, FRMD5, FRMD7, FRMPD4, FRRS1L, FRY, FTCD, FTL, FTO, FTSJ1, FUCA1, FUT8, FXR1, FYCO1, FZD5, FZD6, FZR1, GAA, GABBR1, GABBR2, GABRA1, GABRB2, GABRB3, GABRG1, GABRG2, GAD1, GALC, GALE, GALK1, GALNS, GALT, GAMT, GAN, GATA2, GATA3, GATA4, GATA6, GATAD2B, GATM, GBA1, GBA2, GBE1, GCDH, GCH1, GCSH, GDF1, GDF11, GDF3, GDF5, GDF6, GDI1, GEMIN4, GEMIN5, GFAP, GFER, GFM1, GHR, GIGYF1, GJA1, GJA3, GJA8, GJB3, GJC2, GK, GLB1, GLDC, GLDN, GLE1, GLI2, GLI3, GLIS2, GLIS3, GLMN, GLRA1, GLRB, GLUD1, GLUL, GM2A, GMNN, GMPPA, GMPPB, GNA11, GNA14, GNAI1, GNAI3, GNAO1, GNAQ, GNAS, GNB1, GNB2, GNB3, GNB5, GNE, GNPAT, GNPTAB, GNPTG, GNS, GOLGA2, GON4L, GORAB, GOT2, GPAA1, GPC3, GPC4, GPC6, GPHN, GPSM2, GPX4, GREB1L, GRHL2, GRHL3, GRIA1, GRIA2, GRIA3, GRIA4, GRID2, GRIK2, GRIN1, GRIN2A, GRIN2B, GRIN2D, GRM1, GRM6, GRM7, GSPT2, GTF2E2, GTF2H5, GTF2IRD1, GTPBP2, GTPBP3, GUCY2C, GUSB, GZF1, H1-4, H2AC6, H3-3A, H3-3B, H3-4, H4C11, H4C3, HAAO, HACD1, HACE1, HADH, HADHA, HARS1, HAX1, HCCS, HCFC1, HCN1, HDAC4, HDAC8, HECW2, HERC1, HERC2, HESX1, HEXA, HEXB, HGSNAT, HIBCH, HINT1, HIRA, HIVEP2, HK1, HLCS, HMGB1, HMGB3, HMGCL, HMGCS2, HMX1, HNF4A, HNRNPA2B1, HNRNPD, HNRNPH1, HNRNPH2, HNRNPK, HNRNPR, HNRNPU, HOXA1, HOXA11, HOXA13, HOXB1, HOXC13, HOXD13, HPD, HPDL, HPGD, HPRT1, HPS1, HPSE2, HR, HRAS, HS2ST1, HSD17B10, HSD17B4, HSD3B7, HSF4, HSPD1, HSPG2, HTRA2, HUWE1, HYAL1, HYAL2, HYCC1, HYDIN, HYLS1, IARS1, IARS2, IDS, IDUA, IFIH1, IFITM5, IFT122, IFT140, IFT172, IFT43, IFT74, IFT80, IGBP1, IGF1, IGF1R, IGF2, IGFBP7, IGHMBP2, IGSF1, IHH, IL11, IL11RA, IL1RAPL1, INPP4A, INPP5E, INPP5K, INPPL1, IPO8, IQSEC1, IQSEC2, IREB2, IRF2BPL, IRF6, IRX5, ITCH, ITGA3, ITGA6, ITGA7, ITGA8, ITPR1, IVD, JAG1, JAG2, JAGN1, JAK3, JAM3, JARID2, JMJD1C, KANK1, KANSL1, KARS1, KAT5, KAT6A, KAT6B, KATNB1, KBTBD13, KCNA1, KCNA2, KCNA4, KCNB1, KCNC1, KCNC3, KCND3, KCNE1, KCNH1, KCNH5, KCNJ10, KCNJ11, KCNJ6, KCNJ8, KCNK3, KCNK4, KCNK9, KCNMA1, KCNN3, KCNQ1, KCNQ2, KCNQ3, KCNQ5, KCNT1, KCNT2, KCTD1, KCTD7, KDELR2, KDM1A, KDM2B, KDM3B, KDM4B, KDM5A, KDM5B, KDM5C, KDM6A, KDM6B, KIAA0586, KIDINS220, KIF11, KIF14, KIF1A, KIF22, KIF2A, KIF3B, KIF4A, KIF5A, KIF5C, KIF7, KIFBP, KIRREL3, KIT, KITLG, KLF1, KLF7, KLF8, KLHL15, KLHL40, KLHL7, KMT2A, KMT2B, KMT2C, KMT2D, KMT2E, KMT5B, KPNA7, KPTN, KRAS, KRIT1, KRT74, L1CAM, L2HGDH, LAGE3, LAMA1, LAMA2, LAMB1, LAMC3, LAMP2, LARGE1, LARP7, LARS2, LAS1L, LBR, LDB3, LEFTY2, LEMD2, LEMD3, LETM1, LFNG, LGI4, LHX3, LHX4, LIAS, LIFR, LIG4, LINGO1, LINS1, LIPN, LIPT1, LIPT2, LMBRD1, LMBRD2, LMNA, LMNB1, LMNB2, LMOD3, LMX1B, LNPK, LONP1, LRAT, LRBA, LRIG2, LRIT3, LRP2, LRP4, LRP5, LRP6, LRPAP1, LRPPRC, LRRC56, LTBP1, LTBP2, LTBP3, LYSET, LYST, LZTR1, MAB21L1, MAB21L2, MACF1, MADD, MAF, MAFB, MAGEL2, MAGI2, MAGT1, MAMLD1, MAN1B1, MAN2A2, MAN2B1, MAN2C1, MANBA, MAOA, MAP2K1, MAP2K2, MAP3K1, MAP3K7, MAPK1, MAPK10, MAPK8IP3, MAPKAPK5, MAPRE2, MASP1, MAST1, MAT1A, MATN3, MAU2, MBD5, MBOAT7, MC2R, MCCC1, MCCC2, MCEE, MCOLN1, MCPH1, MDH2, MECOM, MECP2, MECR, MED11, MED12, MED13, MED13L, MED17, MED23, MED25, MED27, MEF2C, MEGF10, MEGF8, MEIS2, MEOX1, MESD, MESP2, METTL23, METTL5, MFF, MFN2, MFRP, MFSD2A, MFSD8, MGAT2, MGP, MIB1, MICU1, MID1, MITF, MKKS, MKS1, MLC1, MLYCD, MMAA, MMAB, MMACHC, MMADHC, MMGT1, MMP13, MMP14, MMP15, MMP21, MMUT, MN1, MNX1, MOCS1, MOCS2, MOGS, MORC2, MPDU1, MPDZ, MPI, MPLKIP, MPV17, MPZ, MRAS, MRE11, MRPS2, MRPS22, MRPS34, MSI1, MSL2, MSL3, MSX1, MSX2, MTF1, MTHFR, MTM1, MTO1, MTOR, MTR, MTRFR, MTRR, MTSS2, MYBPC1, MYCBP2, MYCN, MYF5, MYH10, MYH11, MYH3, MYH6, MYH8, MYH9, MYL1, MYL11, MYLK, MYO18B, MYO5A, MYO5B, MYO7A, MYOC, MYOCD, MYPN, MYRF, MYSM1, MYT1, MYT1L, NAA10, NAA15, NAA20, NACC1, NADK2, NADSYN1, NAE1, NAGA, NAGLU, NAGS, NALCN, NAPB, NARS1, NARS2, NAXD, NAXE, NBAS, NBEA, NBN, NCAPD2, NCAPD3, NCAPG2, NCAPH, NCDN, NCKAP1, NCOR1, NDE1, NDNF, NDP, NDST1, NDUFA1, NDUFA10, NDUFA12, NDUFA6, NDUFA8, NDUFA9, NDUFAF2, NDUFAF8, NDUFB11, NDUFB3, NDUFB7, NDUFB8, NDUFS1, NDUFS4, NDUFS7, NDUFS8, NDUFV1, NDUFV2, NEB, NECTIN1, NECTIN4, NEDD4L, NEK1, NEK8, NEU1, NEXMIF, NF1, NFE2L2, NFIA, NFIB, NFIX, NFU1, NGLY1, NHLRC2, NHP2, NHS, NIPBL, NKAP, NKX2-1, NKX2-5, NKX3-2, NKX6-2, NLGN3, NLGN4X, NMNAT1, NODAL, NOG, NONO, NOP10, NOTCH1, NOTCH2, NOTCH3, NOVA2, NPC1, NPC2, NPHP1, NPHP3, NPHP4, NPHS1, NPHS2, NPM1, NPR2, NPR3, NR1I3, NR2F1, NR2F2, NR4A2, NRAS, NRCAM, NRROS, NRXN1, NRXN2, NRXN3, NSD1, NSD2, NSDHL, NSMCE3, NSRP1, NSUN2, NT5C3A, NTNG2, NTRK1, NTRK2, NUBPL, NUDT2, NUP107, NUP133, NUP214, NUP54, NUP62, NUS1, NYX, OBSL1, OCLN, OCRL, ODAD1, ODAD2, ODAD3, ODAD4, ODAPH, ODC1, OFD1, OGDH, OGDHL, OGT, ONECUT1, OPHN1, ORC1, ORC4, ORC6, OSGEP, OTC, OTOGL, OTUD5, OTUD6B, OTUD7A, OTULIN, OTX2, OXCT1, OXR1, P3H1, P4HB, P4HTM, PACS1, PACS2, PAFAH1B1, PAH, PAK1, PAK3, PALB2, PAN2, PAPSS2, PARN, PARP1, PAX1, PAX2, PAX3, PAX6, PAX8, PAX9, PBX1, PC, PCARE, PCBD1, PCBP2, PCCA, PCCB, PCDH12, PCDH19, PCDHGC4, PCNT, PCYT1A, PCYT2, PDCD10, PDE10A, PDE4D, PDE6G, PDE6H, PDGFRB, PDHA1, PDHX, PDIA6, PDSS1, PDSS2, PECR, PEPD, PET100, PEX1, PEX10, PEX11B, PEX12, PEX13, PEX14, PEX16, PEX19, PEX2, PEX26, PEX3, PEX5, PEX6, PEX7, PGAP1, PGAP2, PGAP3, PGK1, PGM1, PGM2L1, PGM3, PHACTR1, PHC1, PHF21A, PHF6, PHF8, PHGDH, PHIP, PHOX2B, PI4KA, PIBF1, PIDD1, PIEZO1, PIEZO2, PIGA, PIGB, PIGG, PIGH, PIGK, PIGL, PIGM, PIGN, PIGO, PIGQ, PIGS, PIGT, PIGU, PIGV, PIGY, PIK3CA, PIK3R1, PIK3R2, PIP5K1C, PITX1, PITX2, PITX3, PKD1L1, PKHD1, PLA2G6, PLAA, PLCB1, PLCB4, PLCE1, PLCG2, PLCH1, PLEC, PLK4, PLOD1, PLOD2, PLOD3, PLP1, PLPBP, PLXNA1, PLXND1, PMM2, PMPCB, PMS2, PNKP, PNPLA1, PNPLA2, PNPLA6, PNPO, PNPT1, POC1A, POC1B, POGZ, POLA1, POLD1, POLE, POLG, POLR1A, POLR1C, POLR1D, POLR2A, POLR3A, POLR3B, POLR3GL, POMGNT1, POMGNT2, POMK, POMP, POMT1, POMT2, PORCN, POT1, POU1F1, POU3F3, POU4F1, PPA2, PPFIBP1, PPIL1, PPM1D, PPP1CB, PPP1R12A, PPP1R13L, PPP1R15B, PPP1R21, PPP2CA, PPP2R1A, PPP2R5D, PPP3CA, PPT1, PQBP1, PRDM12, PRDM13, PRDM15, PRDM6, PRDX3, PREPL, PRIM1, PRKACA, PRKACB, PRKAR1A, PRKAR1B, PRKD1, PRKG2, PRMT7, PRMT9, PROP1, PRORP, PROSER1, PRPF8, PRPS1, PRR12, PRRT2, PRRX1, PRSS12, PRSS56, PRUNE1, PSAP, PSAT1, PSMB8, PSMC1, PSMC5, PSMD12, PSPH, PTCH1, PTCHD1, PTDSS1, PTEN, PTF1A, PTH, PTH1R, PTHLH, PTPN11, PTPN14, PTPRF, PTRH2, PTS, PUF60, PURA, PUS1, PUS3, PUS7, PXDN, PYCR1, PYCR2, PYGL, PYROXD1, QARS1, QDPR, QKI, QRICH1, RAB11A, RAB11B, RAB14, RAB18, RAB23, RAB39B, RAB3GAP1, RAB3GAP2, RABL6, RAC1, RAC3, RAD21, RAD50, RAD51, RAD51C, RAF1, RAI1, RALA, RALGAPA1, RALGDS, RANBP2, RAP1B, RAPSN, RARB, RARS1, RARS2, RASA1, RAX, RBBP8, RBFOX1, RBM10, RBM28, RBPJ, RECQL4, RELN, RERE, REST, RET, RETREG1, RFT1, RFX6, RGS7, RHOBTB2, RIGI, RIMS2, RIN2, RINT1, RIPK4, RIT1, RLIM, RMI1, RMND1, RNASEH2A, RNASEH2B, RNASEH2C, RNASET2, RNF113A, RNF125, RNF13, RNF135, RNF168, RNPC3, ROBO3, ROBO4, ROGDI, ROR2, RORA, RORB, RPE65, RPGRIP1, RPGRIP1L, RPL10, RPL11, RPL13, RPL26, RPS19, RPS23, RPS26, RPS6KA3, RRAS, RRAS2, RRM1, RRM2B, RSPH1, RSPH3, RSPO2, RSPO4, RSPRY1, RSRC1, RTEL1, RTN4IP1, RTTN, RUBCN, RUNX2, RXYLT1, RYR1, RYR2, RYR3, SACS, SALL1, SALL4, SAMD9, SAMD9L, SAMHD1, SARS1, SARS2, SATB1, SATB2, SBDS, SC5D, SCAF4, SCAPER, SCARF2, SCN11A, SCN1A, SCN1B, SCN2A, SCN3A, SCN4A, SCN8A, SCO1, SCRIB, SCUBE3, SCYL1, SDCCAG8, SDHA, SDHAF1, SEC23A, SEC23B, SEC24D, SEC61A1, SECISBP2, SELENOI, SELENON, SEMA3A, SEMA6B, SEPSECS, SERAC1, SET, SETBP1, SETD1A, SETD1B, SETD2, SETD5, SF3B4, SGSH, SH3BP2, SH3PXD2B, SHANK1, SHANK2, SHANK3, SHH, SHMT2, SHOC2, SHOX, SHROOM3, SIAH1, SIK1, SIL1, SIM1, SIN3A, SIN3B, SIX1, SIX3, SIX5, SIX6, SKI, SKIC2, SKIC3, SLC10A7, SLC12A5, SLC12A6, SLC13A1, SLC13A5, SLC16A2, SLC17A5, SLC19A3, SLC1A2, SLC1A4, SLC22A5, SLC24A1, SLC24A4, SLC25A1, SLC25A15, SLC25A19, SLC25A20, SLC25A22, SLC25A24, SLC25A26, SLC25A38, SLC25A4, SLC25A42, SLC26A2, SLC27A4, SLC2A1, SLC2A10, SLC2A2, SLC30A7, SLC31A1, SLC32A1, SLC33A1, SLC35A1, SLC35A2, SLC35B2, SLC35C1, SLC35D1, SLC37A4, SLC38A3, SLC39A13, SLC39A8, SLC45A1, SLC46A1, SLC4A1, SLC4A11, SLC4A4, SLC52A2, SLC52A3, SLC5A5, SLC5A6, SLC5A7, SLC6A1, SLC6A17, SLC6A3, SLC6A5, SLC6A8, SLC6A9, SLC9A6, SLC9A7, SLC9A9, SLF2, SLIRP, SLX4, SMAD2, SMAD3, SMAD4, SMAD6, SMARCA2, SMARCA4, SMARCAL1, SMARCB1, SMARCC2, SMARCD1, SMARCE1, SMC1A, SMC3, SMC5, SMCHD1, SMG8, SMG9, SMO, SMOC1, SMOC2, SMPD1, SMPD4, SMS, SNAP25, SNAP29, SNIP1, SNRPB, SNRPE, SNX14, SNX3, SOBP, SON, SOS1, SOS2, SOX10, SOX11, SOX17, SOX2, SOX3, SOX4, SOX5, SOX6, SOX9, SPAG1, SPARC, SPAST, SPECC1L, SPEG, SPEN, SPG11, SPOP, SPR, SPRED1, SPRED2, SPRTN, SPRY1, SPTAN1, SPTBN1, SPTBN2, SPTBN4, SPTLC2, SRCAP, SRD5A3, SRGAP3, SRP54, SRPX2, SRRM2, SRSF1, SRY, ST14, ST3GAL3, ST3GAL5, STAC3, STAG1, STAG2, STAMBP, STAR, STAT2, STAT5B, STIL, STIM1, STN1, STRA6, STRADA, STS, STT3A, STT3B, STX1B, STXBP1, SUCLG1, SUFU, SUMF1, SUMO1, SUOX, SUPT16H, SURF1, SUZ12, SYN1, SYNCRIP, SYNE1, SYNGAP1, SYP, SYT1, SYT2, SZT2, TAB2, TAC3, TACO1, TACR3, TAF1, TAF13, TAF2, TAF4, TAF8, TAFAZZIN, TANC2, TANGO2, TAOK1, TAPT1, TARS1, TASP1, TAT, TBC1D20, TBC1D23, TBC1D24, TBC1D2B, TBCD, TBCK, TBL1XR1, TBR1, TBX1, TBX15, TBX18, TBX20, TBX22, TBX3, TBX4, TBX5, TBXAS1, TCF12, TCF20, TCF4, TCF7L2, TCN2, TCOF1, TCTN1, TCTN2, TCTN3, TDRD7, TECPR2, TEK, TELO2, TERT, TET3, TFAP2A, TFAP2B, TFE3, TFRC, TGDS, TGFB1, TGFB2, TGFB3, TGFBR1, TGFBR2, TGIF1, TH, THAP1, THG1L, THOC2, THOC6, THRA, THUMPD1, TIMM8A, TINF2, TK2, TKFC, TKT, TLK2, TLL1, TM4SF20, TMCO1, TMEM106B, TMEM114, TMEM126B, TMEM135, TMEM147, TMEM163, TMEM165, TMEM216, TMEM218, TMEM222, TMEM237, TMEM240, TMEM260, TMEM63A, TMEM63C, TMEM67, TMEM70, TMEM94, TMPRSS6, TMTC3, TMX2, TNFRSF13B, TNNT3, TNPO2, TNRC6B, TOE1, TOGARAM1, TOP3A, TP53RK, TP63, TP73, TPM2, TPM3, TPP1, TPP2, TPRKB, TRA2B, TRAF7, TRAIP, TRAPPC10, TRAPPC11, TRAPPC12, TRAPPC2, TRAPPC2L, TRAPPC4, TRAPPC9, TREX1, TRIM32, TRIM37, TRIM8, TRIO, TRIP11, TRIP12, TRIP13, TRIP4, TRIT1, TRMT1, TRMT10A, TRMT10C, TRNT1, TRPC5, TRPM1, TRPM3, TRPS1, TRPV3, TRPV4, TRPV6, TRRAP, TSC1, TSC2, TSEN15, TSEN2, TSEN34, TSEN54, TSHB, TSHR, TSHZ1, TSPAN7, TTC12, TTC19, TTC5, TTC7A, TTC8, TTI2, TTN, TUBA1A, TUBA8, TUBB, TUBB2A, TUBB2B, TUBB3, TUBB4A, TUBG1, TUBGCP2, TUBGCP4, TUBGCP6, TUFM, TUSC3, TWIST1, TWIST2, TXNL4A, TYR, TYRP1, U2AF2, UBA5, UBAP2L, UBE2A, UBE2T, UBE3A, UBE3B, UBE4A, UBR1, UBR7, UBTF, UFC1, UFM1, UFSP2, UGP2, UGT1A1, UMPS, UNC45A, UNC45B, UNC80, UPF1, UPF3B, UQCRB, UQCRFS1, UQCRQ, UROC1, UROS, USB1, USP14, USP18, USP7, USP9X, UTP4, UVSSA, VAC14, VAMP2, VANGL1, VCP, VDR, VIP, VIPAS39, VLDLR, VMA12, VMA22, VPS13B, VPS33B, VPS4A, VPS53, VRK1, VSX2, WAC, WARS1, WASF1, WASHC5, WDFY3, WDPCP, WDR11, WDR19, WDR26, WDR35, WDR37, WDR4, WDR45, WDR45B, WDR5, WDR62, WDR73, WDR81, WFS1, WNK3, WNT1, WNT10B, WNT3, WNT4, WNT5A, WNT7A, WRAP53, WT1, WWOX, XPA, XPC, XPNPEP3, XRCC4, XYLT1, XYLT2, YAP1, YARS2, YRDC, YWHAG, YY1, ZBTB16, ZBTB18, ZBTB20, ZBTB40, ZBTB7A, ZC4H2, ZCCHC8, ZDHHC15, ZDHHC9, ZEB1, ZEB2, ZFHX3, ZFHX4, ZFP57, ZFPM2, ZFYVE19, ZFYVE26, ZIC1, ZIC2, ZIC3, ZMIZ1, ZMPSTE24, ZMYM2, ZMYM3, ZMYM6, ZMYND10, ZMYND11, ZMYND8, ZNF142, ZNF148, ZNF292, ZNF407, ZNF462, ZNF526, ZNF599, ZNF711, ZNF713, ZNF750, ZSWIM6
